Paper: PMC5443489
Gene lists read by software from the paper's tables and supplementary files (Rummagene). Names were converted to human gene symbols, whatever the organism studied; row order is not kept.

Column: pone.0177406.s003.xlsx-Sheet1-Unnamed_3
Caption: both the controls and the cases of the ΔhiGlu60 subgroup and the T2D subgroup (**S1 Table**)  Information of Top 250—5th stage specific DMPs of control T2D, case T2D, control ΔhiGlu60 and case ΔhiGlu60 by longitudinal analysis.(XLSX)  Click here for additional data file
Genes (396): RGPD3, HACE1, HIVEP1, MSI2, CCDC33, DTWD2, DPF1, EOGT, TKT, PSMD7, AHRR, MRAS, CCND1, IQSEC3, FOXN3, ITPKA, CHKA, THRAP3, PHAF1, MAL, RGS22, IGLON5, RAP1B, DECR2, ALOX5AP, RAB3A, DAPK1, BHMT2, YWHAG, GLRX2, PSMA1, SPRED2, BCL9L, MAP1LC3B2, TM6SF1, MYBL1, GIMAP5, ANKRD11, NFIX, AIP, SLC12A7, UQCC4, TBCD, ZKSCAN7, ZNF138, BRCA2, GEMIN7, ZSCAN31, HOXC4, ZFPM1, NXN, XAGE3, STAG1, TNFAIP3, PANK4, CLEC2L, MAGI2, HLA-DQB2, CUL4A, ZNF267, CPN1, PHTF2, LPCAT1, ZZZ3, PPIL1, POU5F1B, UBE2I, ITSN2, TENT5A, BEND4, SH3PXD2A, ZNF215, DIP2C, SPI1, DPM2, PTP4A2, VAX2, TSNARE1, DOC2B, FAM222B, USP6, TTLL10, CEP44, ETV6, GPR119, TTLL8, ADGRA1, SAMD4A, MTMR6, TERT, CANX, TBL1XR1, PIK3C2G, LRRC23, CFAP65, IFITM2, LRCH1, IRAK3, IL20RA, THRA, ANP32E, VPS35L, TUBGCP2, VPS33B, NDUFB7, SLC25A42, SNRPC, CCN2, CA5A, ABCA5, WASHC2A, SRCIN1, GULP1, NOTCH4, WDR37, MGME1, HHEX, ZFYVE16, EFR3B, DNMT3A, LRP1B, NPHS1, KCTD10, COMP, SPPL3, AGFG1, KIFC1, TEX29, METTL16, CACNA1H, COL12A1, TRAPPC9, SPRN, MBD4, OAZ1, ZNF707, HLA-DRB5, EPHB1, FRAT1, FBXO22, ZNF107, WDR47, NLRP13, PCDH9, PTPRN2, MED28, UBTD2, DNM2, PIP4K2A, PCGF3, ATP11A, KCNJ2, CHIA, GAK, HUNK, DAGLA, QTGAL, NR2F2, RAD51B, QRICH2, PKDCC, PNPLA2, PPP2R2C, SYCP1, CHTF18, POTED, LHX4, CDC42EP4, MTHFD1L, MELK, MTO1, SLC11A1, CCDC134, ATP6V1H, SHANK2, SLC6A3, IL13RA2, POTEF, PDE4D, LRP2, ALDH3B2, CD200, OPCML, VAT1, RIPOR1, GRM8, PDCD6IP, PACC1, TPBG, RBPJ, HAL, FXR1, KCNJ3, FBXO11, PTCD3, CTBP2, H2BC18, EXOC2, FNBP1, ANKRD22, ESR2, TMED3, PDLIM7, CCDC102B, NOL11, MED13, METRNL, CALML5, ITPR3, PXDC1, HELZ2, ZIC2, ZNF704, TSPAN14, OVOL1, FOXP4, IGSF9B, MPC1, ZFYVE21, HLA-B, COL15A1, RPF2, DHX36, MYRF, ZNF816, FAM50B, RTF2, NWD1, HAVCR1, HOXB4, MYO10, CROCC, ANKRD34C, FANCC, NECTIN1, FBXO34, LRRC8A, STX2, EHMT1, TNFRSF12A, NRXN3, GNPTAB, ESPN, DTD2, OR10X1, ENPP1, RPL18, PSMD8, DNALI1, MC1R, SELENBP1, NOP58, UIMC1, RFTN1, ALDH4A1, SORCS3, MDGA2, SNX6, VEPH1, MAN1C1, NBPF3, IGDCC4, AKAP19, AUTS2, CELF2, CSMD1, RTF1, PTPRF, PIP5K1A, AP2A2, PYY, RHOB, FGF18, SEMA4G, USP18, TUT1, DPF3, INKA2, TMEM100, FN1, HOOK3, SYNGAP1, RALGPS1, ACY3, SLC45A4, AP1B1, IKZF1, SMCO1, HOXC8, COL9A3, SOX1, HLA-G, CARS2, HIPK1, TRIM2, PIK3CA, MAS1L, PLCH2, MAP7D2, SLC6A18, NECAB2, FHOD1, RAD52, EIF4E2, CSNK1E, LRIG1, POU6F2, MACF1, DGKH, SENP1, NLRC3, HIP1, LRATD1, H4C11, IFT22, CXXC5, MROH8, USO1, ZFP36L1, BAIAP3, ZCCHC14, WDR74, ACTL6B, VENTX, NPR1, TBC1D4, ACVR1C, OVCH2, SLC43A2, MPRIP, CLTC, EHD2, BST1, NIT2, ZNF425, ECE1, ZBTB49, ZPLD1, ZFP62, MTDH, PLEKHH3, TENT4A, TRIT1, ILDR1, B3GNT3, YWHAQ, CADPS2, CAMK1D, SYP, ABCA2, NICN1, GRN, ZNF90, ASPM, EFR3A, CBFA2T3, PDE2A, RYK, CDKAL1, FTL, CHRD, CAMTA1, TBX1, TMEM278, MAPK1IP1L, PHOX2A, IZUMO2, INPP5A, ATP2B4, TNKS2, S100A5, CDK11B, ZNF619, RBM3, FARP1, SYTL3, ZMYM2, RFX6, STX3, SRC, TRIM66, MRGPRE, RTL4, MAP3K14, DEPDC5, ARRDC4, ADGRL3, MYT1L, TRIM59, CXXC4, MYOM2, APOBEC2, N4BP2L1, MBOAT2, RHOBTB1, SERTAD2
